Paper: PMC7810858
Gene lists read by software from the paper's tables and supplementary files (Rummagene). Names were converted to human gene symbols, whatever the organism studied; row order is not kept.

Column: 41598_2021_Article_81038.nxml--Upregulated_mRNAs
Caption: RNA-seq method. We found that 844 EAT-specific mRNAs (555 downregulated and 289 upregulated) and **3**  The 20 most significantly upregulated and downregulated mRNAs and lncRNAsmRNAPGBD3RFLNALILRA3CIB4CATSPER4RNASE2KLRC4CNTFCHIABPIFB4ECEL1MYH6PCDHA8ABCF1-DTDHRSXKRT1SLC44A4MROH3PPATE1KCNRG
Genes (18): CNDP1, CYP1A1, ERVH48-1, GOLGA6D, HOXB5, HSFX2, IL11, INSM1, KCNA10, LGALS7, ONECUT1, OR7D2, PHKG2, RGP1, SULT1A3, SYCE3, SYT13, TCP10L

Column: 41598_2021_Article_81038.nxml--Upregulated_lncRNAs
Genes (18): BPIFB4, CATSPER4, CHIA, CIB4, CNTF, DHRSX, ECEL1, KCNRG, KLRC4, KRT1, LILRA3, MYH6, PATE1, PCDHA8, PGBD3, RFLNA, RNASE2, SLC44A4
